Gene lists read by software from the paper's tables and supplementary files (Rummagene). Names were converted to human gene symbols, whatever the organism studied; row order is not kept.

Genes (47): RGS16, NCOA6, OR4D9, SCML1, DISP1, TKTL1, BOD1L1, TTF1, LIMS2, NSUN3, GREB1, NLRX1, FSTL4, BCL9L, SCAP, EYA2, PIGZ, MEPE, OR1K1, ASIC4, SSH2, GPAA1, PHF13, WWC2, RPTN, OR5K4, CDCA2, BTLA, AFF3, AHR, PRDM10, SPTA1, KIF15, FAAH, PEG3, ARSF, MCHR2, SNTG1, MIIP, BEND2, LTK, TRPM5, CALD1, NOP14, ASCC1, SPAG17, PROM2
Column: v1.xml-Table_2-ID

Paper: PMC5100745
